Paper: PMC8137700
Source: Rummagene, which extracts columns of genes from supplementary tables. Genes are given as human symbols even where the study used another organism, and not in the table's order.

Column: 41467_2021_23324_MOESM4_ESM.xlsx-Human_signatures-Marker_genes_human_that_were_found_to_be_differentially_expressed_in_multiple_datasets_across_species_and_cancer_types
Caption: conservation of the reference TIL subtypes of our atlas, we analyzed scRNA-seq data from **1**  Supplementary Data 1
Genes (25): BATF, BTLA, CD200, CD4, CORO1B, CTLA4, CTSB, CXCL13, ICA1, ICOS, ITM2A, LIMS1, MAF, MAGEH1, NMB, NR3C1, PTPN13, SESN3, SH2D1A, TBC1D4, TIGIT, TNFRSF18, TNFRSF4, TOX2, UCP2

Column: 41467_2021_23324_MOESM4_ESM.xlsx-Human_signatures-Unnamed_1
Caption: conservation of the reference TIL subtypes of our atlas, we analyzed scRNA-seq data from **1**  Supplementary Data 1
Genes (8): CCR7, IL7R, LEF1, S1PR1, SATB1, SELL, TCF7, TXK

Column: 41467_2021_23324_MOESM4_ESM.xlsx-Human_signatures-Unnamed_2
Caption: conservation of the reference TIL subtypes of our atlas, we analyzed scRNA-seq data from **1**  Supplementary Data 1
Genes (25): ABI3, AOAH, C12orf75, CCL5, CCR5, CD8A, CD8B, CHST12, CST7, CTSW, CXCR3, CXCR6, EOMES, F2R, FASLG, GZMA, GZMB, GZMK, HCST, HOPX, ITM2C, NKG7, OASL, PRF1, SLAMF7

Column: 41467_2021_23324_MOESM4_ESM.xlsx-Human_signatures-Unnamed_3
Caption: conservation of the reference TIL subtypes of our atlas, we analyzed scRNA-seq data from **1**  Supplementary Data 1
Genes (25): ANXA1, AOAH, BTG2, CCL5, CD69, CD8A, CD8B, CST7, CTSW, CXCR4, DUSP2, FOS, FOSB, GZMA, GZMK, GZMM, IER2, ITM2C, KLRD1, KLRG1, LYAR, PARP8, SAMD3, TAGAP, ZFP36

Column: 41467_2021_23324_MOESM4_ESM.xlsx-Human_signatures-Unnamed_4
Caption: conservation of the reference TIL subtypes of our atlas, we analyzed scRNA-seq data from **1**  Supplementary Data 1
Genes (14): ANXA1, CD4, CD40LG, CDKN1A, GPR183, IL7R, KLRB1, LMNA, LTB, PLIN2, RORA, S100A11, S100A4, TNFRSF25

Column: 41467_2021_23324_MOESM4_ESM.xlsx-Human_signatures-Unnamed_5
Caption: conservation of the reference TIL subtypes of our atlas, we analyzed scRNA-seq data from **1**  Supplementary Data 1
Genes (13): AQP3, CCR7, CD40LG, GPR183, IL7R, KLRB1, LEF1, LTB, MAL, PASK, SELL, TCF7, TRAT1

Column: 41467_2021_23324_MOESM4_ESM.xlsx-Human_signatures-Unnamed_6
Caption: conservation of the reference TIL subtypes of our atlas, we analyzed scRNA-seq data from **1**  Supplementary Data 1
Genes (25): CCL3, CCL4, CD70, CD8A, CRTAM, CTSW, CXCL13, DUSP4, GZMB, IFNG, LAG3, LYST, NKG7, NR4A2, PDCD1, PLSCR1, PRF1, RAB27A, SLA, TIGIT, TNFRSF9, TNFSF4, TOX, XCL1, ZEB2

Column: 41467_2021_23324_MOESM4_ESM.xlsx-Human_signatures-Unnamed_7
Caption: conservation of the reference TIL subtypes of our atlas, we analyzed scRNA-seq data from **1**  Supplementary Data 1
Genes (25): CCL3, CCL4, CD63, CD8A, CD8B, CHST12, CSF1, CST7, CTSD, CTSW, CXCR6, FAM3C, FASLG, GZMB, HAVCR2, ID2, IFNG, KLRD1, LAG3, NKG7, PDCD1, PRF1, RBPJ, TIGIT, TNFRSF9

Column: 41467_2021_23324_MOESM4_ESM.xlsx-Human_signatures-Unnamed_8
Caption: conservation of the reference TIL subtypes of our atlas, we analyzed scRNA-seq data from **1**  Supplementary Data 1
Genes (25): BATF, CD4, CTLA4, DNPH1, DUSP4, FOXP3, GLRX, GPX1, ICOS, IKZF2, IKZF4, IL2RA, MAF, NAMPT, PBXIP1, PHLDA1, SAT1, SNX9, SYNGR2, TBC1D4, TIGIT, TNFRSF18, TNFRSF1B, TNFRSF4, TYMP
